Source: Rummagene, which extracts columns of genes from supplementary tables. Genes are given as human symbols even where the study used another organism, and not in the table's order.

Genes (26): AFDN, AXIN2, CTNNA1, CTNNA3, CUL4B, DLG1, DUSP4, FEZ1, FHL1, FOXO3, FOXP1, GAPDH, GRHL3, IGFBP4, KLF4, MOB1A, MYC, NANOG, NAV3, POU5F1, PRDM2, PTPRG, RASSF1, SIRT1, SOX2, SPDEF
Column: 41418_2021_821_MOESM2_ESM.docx-1-Genes
Caption: Details on the siRNA sequences covered in this article are available in Supplementary Table **S1**  Supplementary Tables

Genes (10): AFDN, CTNNA1, CTNNA3, DLG1, FOXO3, GAPDH, GRHL3, MOB1A, NAV3, PRDM2
Column: 41418_2021_821_MOESM2_ESM.docx-3-Genes
Caption: Details on the siRNA sequences covered in this article are available in Supplementary Table **S1**  Supplementary Tables

Genes (21): CCNB1, CDK1, CSNK2A1, CSNK2B, DDB1, DNMT1, EED, HDAC1, HDAC2, JUN, KAT2B, MBD3, MTA1, MTA2, RBBP4, RBBP7, RPS19BP1, SAP30, SIRT1, TP53, USP22
Column: 41418_2021_821_MOESM2_ESM.docx-4-Description
Caption: Details on the siRNA sequences covered in this article are available in Supplementary Table **S1**  Supplementary Tables

Paper: PMC8630059
